Paper: PMC10615751
Gene lists read by software from the paper's tables and supplementary files (Rummagene). Names were converted to human gene symbols, whatever the organism studied; row order is not kept.

Column: 41380_2023_Article_2087.nxml--Gene
Caption: ‘clumped’ by the FUMA [29] web-service using the linkage disequilibrium (LD) structure from the **1**  Genomic loci associated with BAGCAMK2N2/ECE2KLF3BHMT2RUNX2KLHL38INPP5AGALCMAPT
Genes (7): BHMT2 GALC INPP5A KLF3 KLHL38 MAPT RUNX2
